Source: Rummagene, which extracts columns of genes from supplementary tables. Genes are given as human symbols even where the study used another organism, and not in the table's order.

Genes (8): CERS1 CERS2 CERS4 SMPD1 SMPD3 SPTLC1 SPTLC2 UGCG
Column: v1.xml-Table_3-GENE

Paper: PMC3994044
